Gene lists read by software from the paper's tables and supplementary files (Rummagene). Names were converted to human gene symbols, whatever the organism studied; row order is not kept.

Genes (11): JAK2, STAT5A, STAT3, JAK1, STAT4, STAT5B, STAT6, JAK3, STAT2, TYK2, STAT1
Column: v1.xml-Table_I-Unnamed_0

Paper: PMC9815833
